Source: Rummagene, which extracts columns of genes from supplementary tables. Genes are given as human symbols even where the study used another organism, and not in the table's order.

Genes (12): GNB1, TAS2R46, TAS2R43, TAS2R39, GNAT3, TAS2R4, TAS2R8, TAS2R10, TAS2R16, TAS2R13, GAPDH, TAS2R38
Column: Data_Sheet_2.docx-1-Gene
Caption: were obtained from bone marrow (BM) or peripheral blood (PB), upon signed informed consent (**Table S1**)  Click here for additional data file

Paper: PMC7393209
